Gene lists read by software from the paper's tables and supplementary files (Rummagene). Names were converted to human gene symbols, whatever the organism studied; row order is not kept.

Genes (13): C1QA, CLEC7A, CXCL10, DST, DYRK1A, GAPDH, GBP2, GFAP, IL6, ITGAX, NLRP3, SOD2, TREM2
Column: DataSheet1.docx-0-Gene

Paper: PMC12643867
